Source: Rummagene, which extracts columns of genes from supplementary tables. Genes are given as human symbols even where the study used another organism, and not in the table's order.

Genes (77): A1BG, A2M, ALB, ANXA1, ANXA11, ANXA3, ANXA6, ANXA7, APOB, AZU1, BPI, BST1, C3, C4A, CCL1, CCL11, CCL2, CCL4, CCL5, CCR5, CD70, CDHR2, CEACAM8, CP, CPNE3, CSF2, CTSG, CXCL10, CXCL8, FGB, FGG, FN1, FTH1, FTL, GCA, H2BC12, HPX, IFNG, IL13, IL15, IL17A, IL18, IL1A, IL2, IL33, IL4, IL5, IL6, IL7, ITGAM, ITGB2, LCN2, LCP1, LEP, LTF, MAN2B1, MPO, NPM1, ORM1, PADI2, PGLYRP1, PPIA, PRG2, RETN, RNASE2, RNASE3, S100A12, S100A8, S100A9, SERPINB10, SERPING1, SQOR, STOM, TF, TNF, TNFSF13B, VDAC3
Column: 40168_2022_1331_MOESM8_ESM.csv--CCD

Genes (38): ATP2A1, CCL1, CCL11, CCL2, CCL4, CCL5, CCR5, CD70, CSF2, CXCL10, CXCL8, FHL1, FLNC, IFNG, IL13, IL15, IL17A, IL18, IL1A, IL2, IL33, IL4, IL5, IL6, IL7, LEP, MYBPC1, MYH1, MYH13, MYH2, MYH7, MYH7B, MYH8, TNF, TNFSF13B, TPM1, TPM3, TTN
Column: 40168_2022_1331_MOESM8_ESM.csv--ICD

Paper: PMC9400277
